Paper: PMC10565876 (part 15 of 21)
Gene lists read by software from the paper's tables and supplementary files (Rummagene). Names were converted to human gene symbols, whatever the organism studied; row order is not kept.

Column: mmc5.xlsx-SNRNP40-PreyGene
Caption: Supplemental Table S5
Genes (1580): AAK1, AARS1, AASDH, AATF, ABCD3, ABCF2, ACACA, ACACB, ACIN1, ACOT1, ACTA1, ACTN1, ACTN4, ADAR, ADAT1, ADNP, ADNP2, AFAP1, AFF4, AFG2A, AGFG1, AGGF1, AGTPBP1, AHCTF1, AHDC1, AHNAK, AHNAK2, AHSA1, AIP, AKAP17A, AKAP8, ALDH18A1, ALDH3A2, ALDOA, ALMS1, ALYREF, AMOT, ANAPC1, ANAPC4, ANGPTL5, ANK2, ANK3, ANKHD1, ANKRD11, ANKRD17, ANLN, ANP32E, ANXA1, ANXA2, ANXA5, AP3B1, AP3B2, APBB1, APBB2, APC, API5, AQR, ARAP1, ARF3, ARF6, ARFGAP1, ARFGEF2, ARG1, ARHGAP21, ARHGAP23, ARHGEF11, ARID1A, ARID1B, ARID2, ARID3B, ARID5B, ARNT, ARPIN, ASAP1, ASF1B, ATAD2, ATAD2B, ATAD5, ATF7IP, ATG2B, ATN1, ATP5F1A, ATP5F1B, ATP6V1A, ATXN1L, ATXN2L, BAG2, BAG3, BAZ1A, BAZ1B, BAZ2A, BAZ2B, BBX, BCAS2, BCCIP, BCL11B, BCL2L2, BCL9, BCL9L, BCLAF1, BCOR, BEND3, BIRC6, BLM, BMS1, BOD1L1, BOP1, BPI, BPTF, BRAP, BRCA1, BRCA2, BRD4, BRD7, BRIP1, BRIX1, BTAF1, BTF3, BUD13, BUD31, BYSL, BZW1, C1orf35, C2CD4C, C3, CACTIN, CACUL1, CACYBP, CALD1, CALM3, CALML3, CALML5, CAMK2G, CAMK4, CAPZA1, CASP4, CASP8AP2, CAST, CBLL1, CBX2, CBX3, CBX8, CCAR1, CCAR2, CCDC12, CCDC174, CCDC22, CCDC25, CCNK, CCNT1, CCNT2, CCT2, CCT3, CCT5, CCT6A, CCT6B, CCT8, CD2AP, CD2BP2, CDC23, CDC27, CDC37, CDC40, CDC42BPB, CDC42EP4, CDC5L, CDC73, CDCA2, CDCA5, CDK11B, CDK12, CDK2, CDK7, CDKN2AIP, CDV3, CDYL, CDYL2, CEBPZ, CELF1, CENPC, CENPT, CEP170, CEP350, CFDP1, CFL1, CHAF1B, CHAMP1, CHD1, CHD1L, CHD3, CHD4, CHD7, CHD8, CHD9, CHERP, CHMP4B, CHMP5, CHORDC1, CHTF18, CIAO1, CIAPIN1, CIC, CIZ1, CKAP5, CKMT1A, CKS1B, CLASRP, CLCN7, CLIC1, CLINT1, CLTC, CMSS1, CMTR1, CNN2, CNN3, CNOT12, CNTN2, COIL, COMMD8, COPA, COPB1, COPB2, COPG2, COPRS, COPS3, COPZ2, CORO1B, CPNE3, CPSF3, CPSF6, CPSF7, CRABP2, CRACD, CREBBP, CRK, CRKL, CRNKL1, CROCC, CRTC2, CSDE1, CSE1L, CSRP1, CSTB, CSTF2, CSTF2T, CSTF3, CT45A1, CTBP2, CTCF, CTDP1, CTIF, CTNNA1, CTNNBL1, CTNND1, CTPS1, CTSD, CTTN, CTTNBP2NL, CUEDC2, CWC15, CWC22, CWC27, CWF19L1, CWF19L2, CYFIP2, DAZAP1, DBN1, DBNL, DCAF13, DCP1B, DDB2, DDHD1, DDX1, DDX10, DDX11, DDX17, DDX18, DDX20, DDX21, DDX23, DDX24, DDX27, DDX31, DDX39A, DDX3X, DDX41, DDX42, DDX43, DDX49, DDX5, DDX50, DDX52, DDX55, DDX56, DDX6, DEK, DFFA, DGCR8, DHRS2, DHX15, DHX16, DHX36, DHX38, DHX8, DHX9, DIAPH1, DIAPH2, DIDO1, DIP2A, DIP2B, DIS3, DKC1, DLG1, DLGAP5, DMD, DNAH7, DNAJB1, DNAJC17, DNAJC7, DNAJC8, DNAJC9, DNM1L, DNM2, DNMBP, DNMT1, DNTTIP2, DOCK6, DPYSL2, DPYSL3, DPYSL4, DRG2, DSC1, DSC3, DSG1, DSG3, DSP, DST, DUS2, DUT, DVL1, DVL2, DVL3, DYNC1H1, DYNC1I2, DYNC1LI2, E2F6, EBNA1BP2, ECD, EDF1, EEF1A1, EEF1A2, EEF1B2, EEF1D, EEF1G, EEF2, EFHD2, EFTUD2, EHBP1, EHMT1, EIF2A, EIF2S1, EIF3B, EIF3D, EIF3F, EIF3G, EIF3J, EIF4A1, EIF4B, EIF4G2, EIF4H, EIF5, EIF5A, ELAC2, ELAVL1, ELF1, ELF2, ELOA, ELP4, EMD, EME1, EMG1, EMSY, ENO1, ENSA, EP400, EPB41, EPB41L1, EPC1, EPC2, EPPK1, EPRS1, ERBIN, ERC1, ERC2, ERCC5, ERG, ERP44, ESF1, ESPN, ESS2, ESYT1, ETV6, EVPL, EWSR1, EXOSC10, EYA3, EZR, FAAP20, FABP5, FAM114A1, FAM114A2, FAM171A2, FAM50A, FAM91A1, FANCI, FASN, FAT4, FBL, FBXO38, FEN1, FERMT2, FHL1, FHOD1, FIGN, FIGNL1, FIP1L1, FKBP4, FLNA, FLNB, FLNC, FLYWCH2, FMNL1, FNBP4, FNDC3A, FOSL1, FOXK1, FOXK2, FOXM1, FRG1, FRY, FRYL, FSCN1, FTO, FTSJ3, FUBP1, FUBP3, FUS, G3BP1, G6PD, GABPA, GAPDH, GATAD2A, GATAD2B, GCFC2, GCN1, GDI2, GEMIN5, GGA1, GGA3, GIGYF2, GINS1, GLB1L3, GLMN, GLOD4, GLYR1, GMEB2, GMPS, GNL2, GNL3, GOLGA2, GOLGA5, GON4L, GPALPP1, GPATCH1, GPATCH11, GPATCH4, GPATCH8, GPKOW, GSDME, GSE1, GSPT2, GSTP1, GTF2A1, GTF2E1, GTF2E2, GTF2F1, GTF2F2, GTF2I, GTF3C1, GTF3C4, GTF3C5, H1-0, H1-2, H1-4, H2AC18, H2BC13, H3C1, H4C1, HAT1, HCFC1, HDAC1, HDAC2, HDAC6, HDGF, HDGFL2, HDLBP, HEATR1, HEATR5A, HELLS, HEXIM1, HINT1, HIVEP1, HIVEP2, HJURP, HLCS, HLTF, HMCES, HMG20A, HMGA1, HMGB1, HMGXB4, HNRNPA0, HNRNPA1, HNRNPA2B1, HNRNPA3, HNRNPAB, HNRNPC, HNRNPD, HNRNPDL, HNRNPF, HNRNPH1, HNRNPH2, HNRNPH3, HNRNPK, HNRNPL, HNRNPM, HNRNPR, HNRNPU, HNRNPUL1, HNRNPUL2, HOOK1, HP1BP3, HSF1, HSP90AA1, HSP90AB1, HSP90B1, HSPA1A, HSPA4, HSPA5, HSPA8, HSPA9, HSPB1, HSPD1, HSPE1, HSPG2, HSPH1, HTATSF1, IBTK, IDH1, IFI16, IFIT5, IFT172, IFT74, IGBP1, IGF2BP2, IGLL5, IK, ILF3, ILKAP, IMP3, INO80D, INPP5F, INTS12, INTS13, INTS4, INTS9, IP6K2, IPMK, IPO7, IPO8, IREB2, IRF2BP2, IRF2BPL, ISY1, IVL, IWS1, JADE3, JMJD1C, JPT1, JUN, JUNB, JUND, JUP, KALRN, KANK2, KANSL1, KANSL3, KCNG4, KCTD12, KDM2A, KDM3A, KDM3B, KDM5A, KEAP1, KHDC4, KHDRBS1, KHSRP, KIAA1143, KIAA1217, KIAA1671, KIF13B, KIF18A, KIF21B, KIF23, KIF2A, KIF2C, KIF4A, KIFAP3, KIN, KLC1, KMT2A, KMT2B, KNL1, KNOP1, KNTC1, KPNA3, KPNA6, KPNB1, KPRP, KRI1, KRT18, KRT19, KRT6B, L3MBTL3, LARP1, LARP1B, LARP7, LAS1L, LASP1, LBR, LCN2, LCOR, LDB2, LDHA, LDHB, LEMD3, LENG8, LEO1, LGALS1, LGALS7, LIG1, LIG3, LIMA1, LIMCH1, LIN54, LINGO4, LMNA, LMNTD2, LMO7, LRPPRC, LRRC7, LRTM3, LSG1, LSM14B, LSM4, LUC7L2, LUC7L3, LYPLA2, LZIC, MACF1, MACROH2A1, MAD2L2, MAGEA4, MAGEB2, MAGED2, MAGI1, MAGOHB, MAK16, MAP3K20, MAP4, MAPRE1, MAST4, MASTL, MATR3, MBD3, MBNL1, MCCC1, MCM3, MCM3AP, MCM4, MCM6, MCM7, MDC1, MDH2, MED1, MED12, MED15, MED23, MED6, MEF2D, MEPCE, METTL14, METTL3, MFAP1, MGA, MIA2, MIDEAS, MIS18A, MIS18BP1, MISP, MITF, MKI67, MLH1, MLLT1, MLLT6, MNAT1, MNT, MOB3A, MORC2, MOV10L1, MPHOSPH10, MPHOSPH8, MRE11, MROH5, MRTFB, MSANTD2, MSH2, MSH3, MSH6, MSN, MSRB3, MTA1, MTA2, MTR, MTREX, MTUS1, MVP, MYBBP1A, MYBL2, MYH13, MYH3, MYH6, MYH9, MYL6, MYLK, MYO5A, MYSM1, N4BP1, NAA35, NACA, NACC1, NANP, NAP1L1, NAPSA, NASP, NAT10, NAV1, NBN, NCAPG, NCAPH, NCOA2, NCOA5, NCOA6, NCOA7, NCOR1, NCOR2, NCSTN, NDRG1, NEDD4, NEDD8, NEK9, NELFA, NELFCD, NELFE, NES, NF1, NF2, NFAT5, NFATC2IP, NFIA, NFIC, NFRKB, NHLRC2, NIFK, NKRF, NKTR, NME2, NMNAT1, NMT1, NOB1, NOC2L, NOC3L, NOL10, NOL11, NOL6, NOL8, NOL9, NOLC1, NONO, NOP14, NOP2, NOP53, NOP56, NOP58, NOSIP, NOTCH2, NOXA1, NPAT, NPLOC4, NPM1, NR0B1, NR2C1, NR2C2, NR3C1, NRBF2, NSD1, NSD2, NSD3, NSFL1C, NSRP1, NSUN2, NT5C2, NT5DC1, NUCKS1, NUCLEOLIN, NUDC, NUDCD1, NUDCD2, NUDCD3, NUDT2, NUDT21, NUDT5, NUFIP1, NUFIP2, NUMA1, NUMB, NUP107, NUP133, NUP153, NUP214, NUP37, NUP50, NUP62, NUP88, NUP98, NXF1, OAS3, OBSCN, OGA, OGFR, OGT, ORC2, ORC3, OSBPL11, OSBPL9, PA2G4, PABIR2, PABPC1, PABPC1L2A, PABPN1, PAF1, PAICS, PAK2, PALLD, PALM, PAPOLA, PAPOLG, PAPSS1, PARG, PARP1, PARP12, PARP4, PATJ, PATL1, PAXBP1, PBK, PC, PCBP1, PCBP4, PCCA, PCCB, PCF11, PCM1, PCMT1, PCNP, PCNT, PDAP1, PDCD11, PDCD4, PDCD5, PDIA3, PDIA6, PDLIM1, PDLIM4, PDLIM5, PDLIM7, PDS5A, PDS5B, PDXDC1, PEA15, PELP1, PES1, PFDN2, PFDN4, PFDN5, PFDN6, PFKFB2, PFN2, PGAM1, PGK1, PGRMC2, PHAX, PHB1, PHB2, PHC1, PHC3, PHF10, PHF12, PHF20L1, PHF21A, PHF3, PHF8, PHGDH, PHIP, PHRF1, PIAS2, PIH1D1, PIK3AP1, PIK3C2B, PIK3CA, PIKFYVE, PINX1, PIP4K2C, PKM, PKP1, PLEC, PLEKHA5, PLEKHM1, PLIN3, PLRG1, PML, PMS1, PMS2, PNISR, PNN, POF1B, POGK, POGZ, POLA1, POLD1, POLD3, POLDIP3, POLH, POLR1E, POLR2A, POM121, POM121C, POU2F1, PPIA, PPID, PPIE, PPIG, PPIL2, PPIL4, PPM1D, PPM1G, PPME1, PPP1CA, PPP1CB, PPP1CC, PPP1R10, PPP1R13L, PPP1R8, PPP2R5D, PPP4R1, PPP4R2, PPP4R3A, PPP4R3B, PPP6R1, PPP6R3, PPWD1, PQBP1, PRCC, PRDM10, PRDM2, PRDX1, PRDX4, PRDX6, PRIM2, PRKDC, PRMT1, PRMT7, PRMT9, PRP4K, PRPF18, PRPF19, PRPF3, PRPF31, PRPF4, PRPF40A, PRPF40B, PRPF6, PRPF8, PRRC1, PRRC2A, PRRC2B, PRRC2C, PSIP1, PSMB2, PSMB3, PSMD1, PSMD12, PSMD2, PSMD3, PSMD4, PSMD8, PSME3, PSME3IP1, PSPC1, PTBP1, PTBP2, PTPN11, PTPN2, PTPN23, PUS7, PUS7L, PXN, PYGL, QKI, QRICH1, QSER1, RAB11FIP1, RAB7A, RACGAP1, RACK1, RAD18, RAD21, RAD54L2, RALY, RAN, RANBP2, RANBP3, RANGAP1, RAPGEF2, RAPH1, RARS1, RAVER1, RAVER2, RB1, RBBP4, RBBP6, RBBP8, RBFOX2, RBL1, RBM10, RBM11, RBM12, RBM12B, RBM14, RBM15, RBM15B, RBM17, RBM19, RBM20, RBM22, RBM25, RBM27, RBM28, RBM33, RBM34, RBM39, RBM4, RBM41, RBM42, RBM5, RBM6, RBMX, RC3H1, RCC2, RECQL, RECQL4, RECQL5, REXO4, RFC1, RFC4, RFX1, RFX5, RIC8A, RIF1, RIPK2, RLF, RMI1, RNF113A, RNF20, RNF213, RNGTT, RNMT, RNPC3, RNPS1, ROR1, RP9, RPA1, RPAP3, RPL13, RPL13A, RPL14, RPL15, RPL18, RPL24, RPL3, RPL4, RPL5, RPL6, RPL7A, RPL8, RPL9, RPLP0, RPLP2, RPN1, RPP38, RPRD2, RPS11, RPS17, RPS2, RPS23, RPS3, RPS3A, RPS4X, RPS6, RPS6KA1, RPS8, RPS9, RPSA, RPUSD2, RRBP1, RREB1, RRP12, RRP15, RRP1B, RRP8, RRS1, RSBN1, RSBN1L, RSF1, RSL1D1, RSRC2, RTF1, RTF2, RTN4, RUVBL1, RYR2, S100A10, S100A11, S100A14, S100A16, S100A2, S100A7, S100A8, S100A9, SAFB, SAFB2, SAGE1, SAMD9, SAMD9L, SAMHD1, SAP130, SAP30BP, SARNP, SART1, SART3, SASH1, SBNO1, SCAF1, SCAF11, SCAF4, SCAF8, SCML2, SDAD1, SDCBP, SDE2, SENP1, SENP6, SERBP1, SERPINB12, SERPINB3, SERPINB4, SET, SETD2, SETX, SF1, SF3A1, SF3A3, SF3B1, SF3B2, SF3B3, SF3B6, SFN, SFPQ, SFR1, SFSWAP, SH3PXD2B, SHC1, SHCBP1, SHROOM2, SIN3A, SIN3B, SIRT1, SIX4, SKA3, SLBP, SLC25A3, SLC25A5, SLC3A2, SLC4A1AP, SLC6A8, SLK, SLTM, SLU7, SLX9, SMARCA1, SMARCA2, SMARCA4, SMARCA5, SMARCAD1, SMARCAL1, SMARCC1, SMARCC2, SMARCE1, SMCHD1, SMCR8, SMNDC1, SMTN, SNAP29, SNRNP200, SNRNP40, SNRPA, SNRPA1, SNRPB2, SNRPC, SNRPD1, SNRPD2, SNRPD3, SNRPE, SNRPF, SNRPG, SNRPN, SNW1, SNX1, SNX2, SNX4, SON, SOX9, SP100, SPAG7, SPC24, SPEN, SPRR1B, SPTAN1, SPTBN1, SPTBN4, SPTY2D1, SRBD1, SRCAP, SREK1, SRFBP1, SRGAP2, SRP14, SRP68, SRP72, SRRM1, SRRM2, SRRT, SRSF10, SRSF11, SRSF3, SRSF6, SRSF7, SSB, SSH1, SSH2, SSH3, SSRP1, ST13, STAG1, STAG2, STAMBP, STAT1, STAT3, STAU1, STAU2, STIP1, STK38, STK38L, STMN1, STRAP, STRBP, STRIP1, STRN, STXBP4, SUB1, SUGP1, SUGP2, SUGT1, SUPT16H, SUPT5H, SUPT6H, SURF4, SURF6, SWAP70, SYMPK, SYNCRIP, SYNE1, SYNJ1, SYNPO, SYT12, SYTL4, TACC1, TACC2, TADA3, TAF1, TAF15, TAF2, TAF3, TAF4, TAF6, TAF7, TAF9, TAF9B, TAGLN, TAGLN2, TANC1, TANGO6, TARDBP, TARS1, TASOR, TASOR2, TATDN2, TBC1D5, TBC1D8, TBCB, TBCE, TBL3, TCEA1, TCERG1, TCF12, TCF20, TCHP, TCOF1, TCP1, TDP2, TEAD1, TENT4B, TERF2, TET1, TEX10, TFCP2, TFDP1, TFIP11, TGM1, THOC2, THRAP3, TIA1, TICRR, TIPRL, TJP1, TKT, TLK1, TLK2, TLN1, TMOD3, TMPO, TMSB10, TMSB4X, TOE1, TONSL, TOP1, TOP2A, TOP2B, TOPBP1, TOR1AIP1, TOX4, TP53BP1, TPD52, TPM3, TPR, TPX2, TRIM24, TRIM25, TRIM28, TRIM33, TRIO, TRIP12, TRIP6, TRMT1L, TRMT5, TRMT6, TSR1, TTC14, TTC4, TTC9C, TTI1, TTN, TUBA1C, TUBA3E, TUBA4A, TUBAL3, TUBB, TUBB6, TUFM, TWF1, TWF2, TXN, TXNDC9, TXNL1, TXNRD1, U2AF2, U2SURP, UBA1, UBA3, UBAP2, UBAP2L, UBC, UBE2M, UBE2O, UBFD1, UBN1, UBN2, UBP1, UBR4, UBR5, UBTF, UBXN7, UFD1, UIMC1, UNC13D, UNC45A, UPF2, URB1, URB2, USP14, USP15, USP28, USP34, USP36, USP39, USP42, USP47, USP48, USP5, USP7, USP8, UTP14A, UTP20, UTP3, UTP4, UTRN, UVSSA, VAPA, VARS1, VBP1, VCP, VCPIP1, VDAC2, VEZF1, VIM, VIRMA, VPS13C, VPS72, VRK2, VWA2, WAC, WAPL, WARS1, WBP11, WBP4, WDFY1, WDHD1, WDR3, WDR33, WDR36, WDR43, WDR5, WDR55, WDR70, WDR87, WIPI1, WIPI2, WIZ, WRN, WRNIP1, WWOX, XAB2, XIAP, XIRP1, XPA, XPC, XPO5, XRCC1, XRCC5, XRCC6, XRN1, XRN2, YAP1, YBX1, YEATS2, YJU2, YKT6, YLPM1, YTHDC1, YTHDF3, YWHAB, YWHAE, YWHAZ, YY1, ZBTB10, ZBTB11, ZBTB20, ZBTB21, ZBTB33, ZBTB35, ZBTB4, ZBTB9, ZC3H11A, ZC3H13, ZC3H18, ZC3H4, ZCCHC7, ZCCHC8, ZDBF2, ZEB1, ZFAND3, ZFC3H1, ZFHX3, ZFP91, ZFR, ZFX, ZFYVE19, ZHX1, ZHX2, ZHX3, ZKSCAN4, ZMAT2, ZMIZ2, ZMYM1, ZMYM2, ZMYM3, ZMYM4, ZNF114, ZNF143, ZNF148, ZNF185, ZNF207, ZNF217, ZNF280C, ZNF280D, ZNF281, ZNF316, ZNF318, ZNF326, ZNF362, ZNF384, ZNF451, ZNF462, ZNF512, ZNF516, ZNF532, ZNF592, ZNF598, ZNF608, ZNF609, ZNF638, ZNF644, ZNF667, ZNF830, ZRANB2, ZSCAN18, ZSCAN21, ZSCAN26, ZXDB, ZYX

Column: mmc5.xlsx-TLE1-Prey; mmc5.xlsx-TLE1-PreyGene
Caption: Supplemental Table S5
Genes (958): AAK1, AARS1, AASDH, AASDHPPT, ABCA9, ABI2, ACACA, ACACB, ACIN1, ACO1, ACOT1, ADAR, ADNP, AFF4, AGFG1, AHCTF1, AHDC1, AHNAK, AHNAK2, AKAP8, AKAP8L, ALMS1, ANGPT2, ANK3, ANKHD1, ANKRD12, ANKRD17, ANKRD40, ANKRD52, ANLN, ANXA1, ANXA2, APBB1, API5, ARFGAP1, ARFGAP2, ARHGEF40, ARID1A, ARID1B, ARID2, ARID5B, ARNT, ARPIN, ASXL2, ATN1, ATR, ATXN1, ATXN1L, ATXN2, AUTS2, BAG3, BAZ2A, BAZ2B, BBX, BCAR1, BCAS2, BCL11B, BCL2L2, BCL9, BCL9L, BCOR, BCORL1, BEND3, BMP2K, BMS1, BNC2, BOD1L1, BPTF, BRAF, BRCA1, BRCA2, BRD4, BRD8, BRINP1, BRIP1, BTAF1, C1orf35, CACTIN, CACUL1, CACYBP, CALD1, CALM2, CAPZA1, CBFB, CBX3, CCAR1, CCAR2, CCDC174, CCDC25, CCDC47, CCNK, CCNT1, CCNT2, CCT2, CCT6A, CCT8, CD2AP, CD2BP2, CDC23, CDC5L, CDK11B, CDK12, CDK2, CDK7, CDKL3, CDKN2AIP, CEBPB, CECR2, CELF1, CENPF, CEP295, CFDP1, CFL1, CHAMP1, CHD4, CHD6, CHD7, CHD8, CHD9, CHERP, CHMP4B, CHORDC1, CIAPIN1, CIC, CIZ1, CKAP5, CLINT1, CLOCK, CLTC, CLTCL1, CMTR1, CNN2, CNN3, CNOT1, CNOT12, CNOT4, COIL, COMMD8, COPB1, COPG2, COPRS, COPZ1, CORO1B, CPNE3, CPSF3, CPSF6, CPSF7, CREBBP, CRK, CRKL, CRNKL1, CRTC2, CRTC3, CSNK1A1, CSRP1, CSTF2, CSTF2T, CTBP2, CTCF, CTDP1, CTTN, CUX1, CWC15, CWC27, CWF19L2, DCP1A, DDHD1, DDX10, DDX17, DDX20, DDX21, DDX42, DDX5, DDX50, DEK, DFFA, DHX15, DHX38, DHX8, DHX9, DIAPH2, DIDO1, DLGAP5, DNAJB1, DNMBP, DOCK6, DOCK9, DOK1, DOT1L, DVL1, DVL2, DVL3, E2F7, ECT2L, EDC4, EEF1A1, EEF1D, EEF2, EFHD2, EGR1, EIF2S1, EIF4B, EIF4G2, EIF4H, EIF5, ELAC2, ELAVL1, ELF2, ELK3, ELOA, ELOC, EMSY, ENO1, EP300, EP400, EPPK1, ERC1, ERF, ERH, ESF1, ESS2, ETS1, ETV4, ETV6, EXOSC10, EYA3, EZR, FAM193A, FAM50A, FAM91A1, FARSB, FASN, FBL, FBRS, FBRSL1, FEN1, FGG, FIGN, FIGNL1, FIP1L1, FLNA, FLNC, FN1, FNBP1L, FNBP4, FOSL1, FOXJ2, FOXK1, FOXK2, FTSJ3, FUBP1, FUBP3, FUS, G3BP1, GABPA, GAPDH, GATAD2A, GATAD2B, GIGYF1, GIGYF2, GLI2, GMEB2, GMPS, GPATCH1, GPATCH11, GPATCH4, GPATCH8, GPKOW, GPS2, GSE1, GTF2A1, GTF2E1, GTF2E2, GTF2F2, GTF2I, GTF3C1, GTF3C4, GTF3C5, H1-0, H1-10, H1-2, H1-4, H2AC11, H2BC18, H3C1, H4C1, HAT1, HCFC1, HDAC6, HDAC7, HDAC9, HDGFL2, HEXIM1, HGS, HIVEP1, HIVEP2, HLTF, HMGB1, HNRNPA0, HNRNPA1, HNRNPA2B1, HNRNPA3, HNRNPAB, HNRNPD, HNRNPDL, HNRNPF, HNRNPH1, HNRNPH2, HNRNPH3, HNRNPK, HNRNPL, HNRNPM, HNRNPR, HNRNPU, HNRNPUL1, HOXC13, HOXC8, HP1BP3, HSF1, HSP90AA1, HSP90AB1, HSPA1A, HSPA4, HSPA5, HSPA8, HSPA9, HSPB1, HSPH1, HTATSF1, IFI16, IFT74, IGBP1, IK, ILF3, ILKAP, INO80D, INTS1, INTS10, INTS12, INTS13, INTS4, INTS5, INTS9, IPO7, IRAK1, IRF2BP2, IRF2BPL, ISY1, IWS1, JMJD1C, JPT1, JUN, JUNB, JUND, KALRN, KANSL1, KAT6A, KAT6B, KATNA1, KDM1A, KDM3A, KDM3B, KEAP1, KHDC4, KHDRBS1, KHSRP, KIAA1143, KIF1A, KIF20B, KIF23, KIF4A, KIF5B, KLF5, KMT2A, KMT2B, KMT2D, KMT2E, KNL1, KPNA3, KPRP, KRABD2, KRI1, KRT18, LARP1, LASP1, LDB1, LDHB, LENG8, LGALS1, LIMA1, LIMD1, LIN54, LMNA, LPAR5, LRCH1, LTF, LUC7L2, LUC7L3, LYPLA2, MAD1L1, MAD2L2, MAGED2, MAGOHB, MAML1, MAP2, MAP4, MASTL, MATR3, MAZ, MBNL1, MCCC1, MCIDAS, MCM3AP, MCM4, MCM7, MDC1, MED1, MED12, MED13, MED15, MED23, MED6, MEF2D, METTL3, MFAP1, MGA, MIA3, MIDEAS, MITF, MKI67, MLH1, MLLT10, MLLT6, MMRN2, MNAT1, MNT, MORC4, MPP4, MRE11, MROH5, MRTFB, MSANTD2, MSH6, MSRB3, MTA2, MUC16, MYH8, MYH9, MYOF, MYSM1, N4BP1, N4BP2, NAA35, NAB2, NACA, NACC1, NASP, NAT10, NBEA, NBN, NCOA1, NCOA2, NCOA3, NCOA6, NCOR1, NCOR2, NDRG1, NEDD1, NELFA, NELFCD, NELFE, NES, NF2, NFAT5, NFIA, NFIB, NFIC, NFIX, NFKB2, NFRKB, NIPBL, NKRF, NKX2-5, NOC3L, NOLC1, NONO, NOP2, NOSIP, NOTCH2, NPAT, NPC2, NPLOC4, NPM1, NR0B1, NR2C1, NR2C2, NR3C1, NRBF2, NSD3, NSFL1C, NUCKS1, NUCLEOLIN, NUDC, NUDT21, NUDT5, NUFIP2, NUMA1, NUMB, NUMBL, NUP107, NUP133, NUP153, NUP160, NUP214, NUP37, NUP50, NUP62, NUP98, OGT, ORC2, OSBPL9, PABPC1, PABPN1, PAPOLA, PAPOLB, PARP1, PARP12, PATJ, PAXBP1, PBK, PC, PCBP1, PCBP2, PCCA, PCCB, PCF11, PCM1, PCNP, PDAP1, PDCD5, PDLIM4, PES1, PFKL, PFN2, PHACTR4, PHAX, PHC1, PHC3, PHF12, PHF3, PHIP, PHRF1, PIAS1, PIK3CB, PKHD1L1, PKM, PLEKHM1, PLIN3, PLRG1, PML, PMS1, PMS2, PNISR, PNN, POGK, POGZ, POLD1, POLD3, POLDIP3, POLH, POLR2A, POM121, POM121C, POU2F1, PPARGC1B, PPHLN1, PPIB, PPIG, PPIL2, PPIL4, PPM1G, PPME1, PPP1R10, PPP4R3A, PPP4R3B, PPP6R3, PPWD1, PQBP1, PRCC, PRDM2, PRDX1, PRDX6, PREX1, PROSER1, PRP4K, PRPF3, PRPF31, PRPF38A, PRPF40A, PRPF40B, PRR12, PRRC1, PRRC2A, PRRC2B, PRRC2C, PRUNE1, PSMD4, PSME3, PSME3IP1, PSPC1, PTBP1, PUF60, PUS7, PYGO2, QKI, QRICH1, RACGAP1, RACK1, RAD21, RAD54L2, RALY, RAN, RANBP2, RANBP3, RANGAP1, RAPGEF6, RAVER1, RAVER2, RBBP6, RBBP8, RBFOX2, RBM10, RBM11, RBM12, RBM12B, RBM14, RBM17, RBM20, RBM22, RBM25, RBM26, RBM27, RBM33, RBM39, RBM5, RBM6, RBMX, RCC2, RECQL, RERE, RFC1, RFC4, RFX1, RFX7, RGPD3, RIF1, RLF, RNF113A, RNF216, RNMT, RNPS1, RP9, RPA1, RPL10, RPL11, RPL15, RPL18A, RPL22, RPL24, RPL6, RPL7A, RPRD2, RPS15A, RPS23, RPS26, RPS27, RPS6, RPS8, RPUSD2, RREB1, RSBN1, RSBN1L, RSRC2, RTF1, RUNX1, RUVBL1, RXRA, SACK1H, SAFB, SAFB2, SAGE1, SALL1, SAP130, SAP30BP, SART1, SART3, SBNO1, SBNO2, SCAF1, SCAF11, SCAF4, SCAF8, SCML2, SCYL1, SDAD1, SEC16A, SENP6, SERBP1, SET, SETD1A, SETD2, SETX, SF1, SF3A1, SF3A3, SF3B1, SF3B2, SFPQ, SFSWAP, SHTN1, SIN3A, SIN3B, SIX4, SKA3, SLC25A5, SLC4A1AP, SLTM, SLU7, SMARCA4, SMARCA5, SMARCC1, SMARCC2, SMARCE1, SMCHD1, SMG7, SMNDC1, SMTN, SNRNP200, SNRNP27, SNRNP70, SNRPA1, SNRPD1, SNRPD3, SNRPE, SNW1, SNX1, SON, SOX9, SPAG5, SPAG7, SPDL1, SPEN, SRCAP, SREK1, SRP68, SRRM1, SRRM2, SRSF1, SRSF10, SRSF11, SRSF2, SRSF3, SRSF5, SRSF6, SRSF7, SSB, SSRP1, ST13, STAG1, STAG2, STAM, STAT1, STAT3, STEAP3, STIP1, STK38, STMN1, STRAP, STRN3, SUB1, SUGP1, SUGP2, SUGT1, SUPT5H, SYAP1, SYMPK, SYNE1, SYNE2, TAF1, TAF15, TAF2, TAF3, TAF4, TAF6, TAF6L, TAF7, TAF9, TAGLN2, TANC2, TAOK3, TARDBP, TASOR, TASOR2, TBC1D32, TBCE, TBX3, TCERG1, TCF12, TCF20, TCF3, TCF7L2, TCOF1, TDP2, TEAD1, TET1, TET2, TET3, TFCP2, TFE3, TFIP11, TFR2, TGM2, THOC2, THOC7, THRAP3, TICRR, TIPRL, TLE1, TLK2, TLN1, TMPO, TNIP1, TNRC18, TNRC6A, TOP2A, TOP2B, TOPBP1, TOX4, TP53BP1, TPR, TPX2, TRA2A, TRA2B, TRAF3IP2, TRERF1, TRIM28, TRIM33, TRIM56, TRIP12, TRMT5, TRMT6, TRPS1, TSHZ3, TTC14, TTF2, TTN, TUBA1B, TUBB, TXNDC9, TXNL1, U2AF2, U2SURP, UBAP2, UBAP2L, UBC, UBN2, UBR4, UBR5, UBXN4, UFD1, UIMC1, UNC13B, USP14, USP15, USP24, USP28, USP34, USP7, UTP20, VCL, VCPIP1, VDAC2, VEZF1, VIM, VPS13C, VPS72, WAC, WAPL, WASHC2C, WASL, WBP11, WBP4, WDHD1, WDR33, WDR36, WDR5, WDR70, WIPI2, WRNIP1, XAB2, XIAP, XPO5, XRCC6, XRN1, XRN2, YAP1, YEATS2, YLPM1, YTHDF1, YTHDF2, ZBTB10, ZBTB21, ZBTB33, ZBTB35, ZBTB4, ZBTB5, ZBTB9, ZC3H11A, ZC3H14, ZC3H18, ZC3H4, ZCCHC8, ZFAND4, ZFHX2, ZFHX3, ZFHX4, ZFP91, ZFR, ZGRF1, ZHX3, ZMIZ1, ZMIZ2, ZMYM1, ZMYM2, ZMYM4, ZNF148, ZNF185, ZNF207, ZNF217, ZNF280C, ZNF281, ZNF292, ZNF316, ZNF318, ZNF362, ZNF384, ZNF451, ZNF516, ZNF532, ZNF574, ZNF598, ZNF608, ZNF609, ZNF638, ZNF687, ZNF703, ZNF830, ZRANB2

Column: mmc5.xlsx-TLE2-Prey
Caption: Supplemental Table S5
Genes (1052): AAK1, ABCD3, ABCF1, ABCF2, ABCF3, ABI1, ABLIM1, ACAA2, ACACA, ACOT1, ACTN1, ACTN3, ACTN4, ADAR, ADD1, ADD3, AFG3L2, AGFG1, AGPS, AHCY, AHCYL1, AHNAK, AHNAK2, AHSA1, AIMP2, AIP, AKAP1, AKAP4, ALDH18A1, ALDH3A2, ALMS1, ALYREF, AMPD2, ANKFY1, ANKHD1, ANKHD1-EIF4EBP3, ANKRD17, ANKRD28, ANKRD40, ANKRD52, ANLN, ANXA1, ANXA2, AP1G1, AP3B1, AP3D1, APBB1, APEH, API5, ARAP3, ARCN1, ARF3, ARFGAP1, ARFGAP2, ARFGAP3, ARFIP1, ARFIP2, ARHGAP29, ARHGEF28, ARHGEF40, ARL6IP4, ARPIN, ASCC3, ASNS, ASPSCR1, ATG2B, ATP1A1, ATP1B3, ATP5F1A, ATP5F1B, ATP6V1A, ATXN1L, ATXN2L, BAG2, BAG3, BAG6, BAIAP2, BAIAP2L1, BAZ1A, BCAS2, BCAS3, BCL2L2, BIRC6, BMS1, BOP1, BRAP, BRIP1, BRIX1, BUB1B, BZW1, CACYBP, CAD, CALD1, CALM3, CAMSAP1, CAMSAP2, CAP1, CAPRIN1, CAPZA1, CAPZA2, CAPZB, CAT, CAV1, CAVIN1, CBL, CBY2, CCAR1, CCAR2, CCDC22, CCDC25, CCDC50, CCDC6, CCDC85C, CCT2, CCT3, CCT4, CCT6A, CCT7, CCT8, CCZ1, CD2AP, CD44, CDC23, CDC37, CDC5L, CDK4, CDK5RAP2, CDKL3, CDV3, CEP192, CEP44, CEP55, CEP63, CEP85, CEP97, CFL1, CHAMP1, CHD4, CHD6, CHD7, CHERP, CHMP2B, CHMP5, CHORDC1, CIP2A, CKAP5, CLINT1, CLIP1, CLMN, CLOCK, CLTC, CLTCL1, CLUH, CNDP2, CNN2, CNN3, CNOT1, CNOT12, CNOT4, CNTN2, COMMD8, COPA, COPB1, COPG2, COPS3, COPZ1, CORO1B, CORO1C, CPEB4, CPNE3, CPSF3, CPSF6, CPT1B, CRK, CRKL, CROCC, CRYBG3, CSDE1, CSE1L, CSRP1, CSTF2, CSTF2T, CSTF3, CTNNA1, CTNNB1, CTNND1, CTPS1, CTTN, CTTNBP2NL, CYFIP1, CYLD, DAB2, DARS1, DBN1, DBNL, DCAF13, DCP1A, DCP1B, DCTN1, DCTN2, DDHD1, DDX1, DDX10, DDX17, DDX18, DDX21, DDX27, DDX3X, DDX42, DDX47, DDX5, DDX54, DDX6, DEK, DENND2A, DHRS2, DHX15, DHX29, DHX9, DLG1, DLG5, DLGAP5, DNAJA1, DNAJA2, DNAJB1, DNAJC13, DNAJC7, DNM1, DNM1L, DNMBP, DNMT1, DOK1, DPYSL2, DPYSL3, DPYSL4, DSC1, DSG1, DSG2, DSP, DVL1, DVL2, DVL3, DYNC1H1, DYNC1LI1, EBNA1BP2, ECD, ECT2L, EDC4, EDF1, EEF1A1, EEF1A2, EEF1B2, EEF1D, EEF1G, EEF2, EFHD2, EFTUD2, EHBP1, EHBP1L1, EIF2A, EIF2B4, EIF2S1, EIF2S2, EIF3A, EIF3B, EIF3C, EIF3D, EIF3F, EIF3G, EIF3M, EIF4A1, EIF4B, EIF4G2, EIF4H, EIF5, EIF5A, ELOC, ELP4, ENAH, ENO1, EPB41, EPG5, EPN2, EPRS1, EPS15, EPS15L1, EPS8L2, ERBIN, ERC1, ERC2, ERCC6L, ERH, ESYT1, ETF1, ETFA, EXOC3, EXOC4, EXOSC10, EXOSC9, EZR, FAM193A, FAM91A1, FARSB, FASN, FAU, FBL, FBXL4, FEN1, FERMT2, FHOD1, FKBP4, FLNA, FLNB, FLNC, FN1, FNBP4, FTSJ3, FUBP1, FUBP3, FUS, FXR1, G3BP1, G6PD, GAK, GANAB, GAPDH, GART, GCC2, GCN1, GEMIN5, GGA3, GIGYF1, GIGYF2, GIPC1, GLI2, GLMN, GMPS, GNAO1, GNL3, GOLGA2, GOLGA3, GORASP2, GPHN, GPN1, GRPEL1, GSDME, GSE1, GSR, GTF2A1, GTF3C1, GTF3C5, GYG1, H1-0, H1-1, H1-10, H1-2, H1-4, H2AC18, H2AZ2, H2BC13, H3C1, H4C1, HAUS6, HBS1L, HCFC1, HDAC2, HDAC6, HDLBP, HELZ, HEXIM1, HGS, HLCS, HNRNPA0, HNRNPA1, HNRNPA2B1, HNRNPA3, HNRNPAB, HNRNPC, HNRNPD, HNRNPDL, HNRNPF, HNRNPH3, HNRNPK, HNRNPL, HNRNPM, HNRNPR, HNRNPU, HP1BP3, HS1BP3, HSP90AA1, HSP90AB1, HSP90B1, HSPA1A, HSPA4, HSPA5, HSPA6, HSPA8, HSPA9, HSPB1, HSPD1, HSPE1, HSPH1, HUWE1, IARS1, IARS2, IBTK, IDH1, IFI16, IFIT5, IFT172, IFT74, IGBP1, IGF2BP2, IK, ILF3, INF2, INTS9, IP6K1, IPO5, IPO7, IPO9, IRAK1, IST1, ITPRID2, ITSN1, JMJD1C, JPT1, JUP, KANK2, KARS1, KATNA1, KDM3B, KEAP1, KHDRBS1, KHSRP, KIAA1217, KIAA1671, KIF11, KIF13B, KIF14, KIF15, KIF2A, KIF5B, KLC1, KLC2, KNL1, KNTC1, KPNA2, KPNA5, KPNB1, KPRP, KRT18, KTN1, LARP1, LARP4, LARS1, LAS1L, LASP1, LBR, LDHA, LDHB, LGALS1, LIMA1, LIMD1, LLGL1, LMNA, LPP, LRBA, LRP1B, LRRC59, LRRFIP1, LSG1, LSM14B, LUC7L2, LUZP1, MACF1, MAD2L2, MAGEA4, MAGEB2, MAGED2, MAP1B, MAP3K20, MAP4, MAP4K4, MAPRE1, MAST4, MATR3, MAVS, MB21D2, MCCC1, MCCC2, MCM3, MCM4, MCM5, MCM6, MCM7, MCRIP1, MDC1, MIA3, MICAL3, MIS18A, MISP, MKI67, MPRIP, MRE11, MRTFB, MSH6, MSN, MSRB3, MTHFD1, MTHFD1L, MTMR2, MUC16, MVP, MYBBP1A, MYH14, MYH9, MYL12A, MYLK, MYO1B, MYO1C, MYO6, N4BP1, N4BP2, NACA, NACC1, NANP, NAP1L1, NAP1L4, NASP, NAT10, NAV1, NBAS, NCAPD2, NCAPG, NCAPH, NCK1, NCKAP5L, NCOA3, NCOR2, NDC80, NEDD4L, NEK9, NELFCD, NES, NF2, NFAT5, NFATC1, NFIB, NFKB1, NFKB2, NFKBIE, NIFK, NMT1, NOB1, NOL11, NOL4, NOLC1, NONO, NOP2, NOP56, NOP58, NPEPPS, NPLOC4, NPM1, NRBF2, NSF, NSFL1C, NSUN2, NT5C2, NUCLEOLIN, NUDC, NUDCD3, NUDT21, NUMA1, NUMB, NUMBL, NUP107, NUP133, NUP155, NUP160, NUP214, NUP37, NUP54, NUP62, NUP88, NUP93, NUP98, OCIAD1, ORC2, OSBPL11, OTUB1, OTUD4, OXSR1, PA2G4, PABPC1, PABPC4, PACSIN2, PAGE2, PAICS, PALD1, PALLD, PALM2AKAP2, PARD3, PARP1, PARP4, PASK, PATJ, PATL1, PBK, PC, PCBP1, PCBP2, PCCA, PCCB, PCDHAC2, PCK2, PCLO, PCM1, PCNP, PCNT, PDAP1, PDCD5, PDCD6IP, PDCL, PDCL3, PDIA3, PDIA6, PDLIM4, PDLIM5, PDLIM7, PDS5A, PEA15, PES1, PEX5, PFAS, PFDN2, PFDN6, PFKL, PGAM1, PGRMC2, PHACTR4, PHB2, PHGDH, PHLDB1, PICALM, PIH1D1, PIK3AP1, PIK3C2A, PIKFYVE, PKM, PLAA, PLEC, PLEKHA5, PLEKHG3, PLIN3, PMS1, POLD1, POLD3, POLDIP3, POLR2A, POLR2B, POU2F1, PPFIBP1, PPIA, PPIB, PPID, PPME1, PPP1CA, PPP1CB, PPP1R13L, PPP2R3A, PPP3CA, PPP4R1, PPP4R3A, PPP6R3, PRDX1, PRDX3, PRDX6, PREX1, PRKDC, PRMT7, PRPF19, PRPF40A, PRPF8, PRPSAP2, PRRC1, PRRC2A, PRRC2C, PRUNE1, PSMC2, PSMD1, PSMD12, PSMD2, PSMD4, PSMD8, PSME3IP1, PSPC1, PTBP1, PTK2, PTPN1, PTPN12, PTPN23, PUF60, PUM1, PXN, PYCR1, PYGL, QRICH1, QSER1, RAB10, RAB11FIP5, RAB7A, RACK1, RAD23B, RAI14, RAN, RANBP1, RANBP2, RANBP3, RANGAP1, RAPGEF6, RARS1, RASAL2, RASSF2, RASSF8, RBM10, RBM12, RBM14, RBM22, RBM27, RBM39, RBM4, RBMX, RC3H1, RDX, RECQL, RELA, RFC1, RHOT2, RIC8A, RIN1, RIPK1, RNF213, RNF214, ROCK2, RPA1, RPAP3, RPL10, RPL11, RPL13, RPL13A, RPL14, RPL15, RPL18, RPL18A, RPL19, RPL21, RPL22, RPL23, RPL23A, RPL24, RPL26, RPL27, RPL27A, RPL28, RPL29, RPL3, RPL31, RPL32, RPL34, RPL36, RPL38, RPL4, RPL6, RPL7, RPL7A, RPL8, RPL9, RPLP2, RPN1, RPS11, RPS12, RPS13, RPS14, RPS15A, RPS16, RPS18, RPS19, RPS2, RPS20, RPS21, RPS23, RPS24, RPS25, RPS26, RPS27, RPS3, RPS3A, RPS4X, RPS6, RPS6KA1, RPS7, RPS8, RPS9, RPSA, RRBP1, RRM2, RRP12, RSL1D1, RTCB, RTN4, RUFY1, RUNX2, RUVBL1, RUVBL2, S100A11, SACK1G, SAFB, SALL3, SAP30BP, SART1, SCAF4, SCFD1, SCYL2, SEC16A, SEC23IP, SEC24B, SEC24C, SEC31A, SEH1L, SEL1L3, SERBP1, SET, SF1, SF3A1, SF3A3, SF3B1, SF3B2, SF3B3, SFPQ, SH3KBP1, SH3PXD2B, SHC1, SHTN1, SIPA1, SIPA1L1, SKA3, SLAIN2, SLC25A27, SLC25A3, SLC25A5, SLC26A7, SLC3A2, SLK, SMAP1, SMAP2, SMARCA5, SMARCE1, SMCHD1, SMCR8, SMG7, SNAP23, SNAP29, SND1, SNRPD1, SNRPD3, SNW1, SNX1, SNX2, SNX29, SNX8, SNX9, SON, SPAG5, SPATA24, SPTAN1, SPTBN1, SPTBN2, SQSTM1, SRP54, SRP68, SRP72, SRRM2, SRSF11, SRSF3, SRSF7, ST13, STAM, STAM2, STAT1, STAT2, STAT3, STAU1, STAU2, STBD1, STIP1, STK38, STMN1, STRAP, STRIP1, STRN, STRN3, STRN4, STX5, STXBP4, SUB1, SUGT1, SUPT5H, SWAP70, SYNCRIP, SYNE1, SYNJ1, SYNJ2, SYNPO, SYNRG, TACC3, TAF7, TAGLN, TAGLN2, TANC1, TANGO6, TARDBP, TBC1D15, TBC1D2B, TBC1D5, TBC1D8, TBCE, TBK1, TCERG1, TCOF1, TCP1, TFCP2, TFIP11, TGM2, THOC7, TIPRL, TJP1, TK1, TKT, TLE1, TLE2, TLN1, TMEM33, TMOD3, TNIP1, TNPO1, TNRC6B, TNS3, TOMM34, TOP2A, TOX4, TP53BP2, TPD52, TPD52L2, TPM3, TPR, TPX2, TRAK2, TRAPPC9, TRIM25, TRIM28, TRIM56, TRIP6, TSC1, TSC22D4, TTC1, TTC4, TTF2, TTI1, TTN, TUBA1B, TUBA1C, TUBA3E, TUBB, TUBB3, TUBB6, TUBGCP3, TUFM, TWF1, TWF2, TXLNA, TXNDC9, TXNL1, TYMS, U2AF2, U2SURP, UBA1, UBAP1, UBAP2, UBAP2L, UBC, UBE2O, UBP1, UBR5, UFD1, UNC45A, UPF1, URI1, USO1, USP10, USP14, USP15, USP54, USP7, UTRN, VARS1, VAT1, VBP1, VCP, VCPIP1, VDAC1, VDAC2, VIM, WARS1, WBP11, WDR1, WDR36, WDR43, WIPI1, WIPI2, WNK1, WWOX, XIAP, XPO1, XRCC6, XRN1, YAP1, YARS1, YBX3, YEATS2, YLPM1, YTHDF1, YTHDF2, YTHDF3, YWHAB, ZBTB33, ZBTB35, ZC3H15, ZC3H4, ZC3H7A, ZC3HAV1, ZDBF2, ZFYVE1, ZGRF1, ZNF185, ZNF207, ZNF598, ZNF609, ZNF638, ZW10, ZYX
